Paper: PMC11852177
Source: Rummagene, which extracts columns of genes from supplementary tables. Genes are given as human symbols even where the study used another organism, and not in the table's order.

Column: antioxidants-14-00162.nxml-Table_1-Gene_Symbol; antioxidants-14-00162.nxml-Table_1-Ensembl_ID
Genes (29): ABCC3, ACOX1, ACOX2, ACTB, BCHE, CCS, CTNNB1, EGFR, FARS2, GATB, GRN, GSR, MAP1LC3B, NDUFA2, OLR1, PAK1, PARP1, PPIA, PRORP, PTGIS, RAF1, RPS6KB1, SP1, SPG7, STK4, TKT, TRAF3, TRIT1, TUFM
